Paper: PMC10879340
Source: Rummagene, which extracts columns of genes from supplementary tables. Genes are given as human symbols even where the study used another organism, and not in the table's order.

Column: fcell-12-1338070.nxml-TABLE_3-Disease
Genes (15): BMP2, BMP4, BMP7, BMPR1B, GDF5, GDF6, GREM1, MSX1, NOG, SMAD2, SMAD3, SMAD6, TGFB3, TGFBR1, TGFBR2
